Paper: PMC4896834
Source: Rummagene, which extracts columns of genes from supplementary tables. Genes are given as human symbols even where the study used another organism, and not in the table's order.

Column: mv-v22-589.nxml--Gene; mv-v22-589.nxml--Identified_variant_variants_SIFT_Polyphen-2
Caption: controls. As a result, 23 predicted functional SCC mutations remained in the main list (**Table 2**)  Summary of 23 SCC-specific mutationsBFSP1BFSP2CRYAACRYBA2CRYBB3CRYGACRYGCEPHA2FBN1FOXE3HSF4MYOCNHSPAX6SLC16A12TDRD7WDR36
Genes (17): WDR36, PAX6, BFSP2, HSF4, SLC16A12, CRYBA2, EPHA2, CRYBB3, FOXE3, CRYAA, TDRD7, NHS, FBN1, MYOC, CRYGA, CRYGC, BFSP1
